Paper: PMC6414931
Gene lists read by software from the paper's tables and supplementary files (Rummagene). Names were converted to human gene symbols, whatever the organism studied; row order is not kept.

Column: polymers-10-00287.nxml--Serial
Caption: tests process are shown in Figure 4. Their results are summarized in Table 1, **Table 2**  Results of direct shear testsS19S20S21S22S23S24S25S26S27S28S29S30S31S32S33S34S35S36
Genes (12): FAU, HTR1E, RPS19, RPS20, RPS21, RPS23, RPS24, RPS25, RPS26, RPS27, RPS28, RPS29
